Source: Rummagene, which extracts columns of genes from supplementary tables. Genes are given as human symbols even where the study used another organism, and not in the table's order.

Genes (1543): A1BG, A4GALT, A4GNT, AASDHPPT, ABHD10, ABLIM3, ABO, ACAA1, ACADM, ACADSB, ACADVL, ACAN, ACAP2, ACAT1, ACAT2, ACE, ACOT13, ACP1, ACP5, ACP6, ACVRL1, ACY1, ACYP2, ADAM22, ADAM23, ADAM9, ADAMTS13, ADAMTS5, ADAMTSL1, ADAMTSL2, ADGRE2, ADGRF5, ADH1A, ADH1C, ADH5, ADH6, ADH7, ADI1, ADIPOQ, ADK, ADM2, AFM, AGRN, AGRP, AGT, AHSG, AIF1L, AKR1A1, AKR1B1, AKR1C3, AKR1C4, AKR1D1, AKR7A2, AKR7A3, ALAD, ALCAM, ALDH1A1, ALDH2, ALDH3A1, ALDH3B1, ALDH6A1, ALDOB, ALDOC, ALKBH3, ALOX15B, AMBP, AMIGO2, AMY1A, AMY2A, AMY2B, ANG, ANGPT1, ANGPT2, ANGPTL1, ANGPTL3, ANGPTL4, ANKRD27, ANTXR1, ANTXR2, ANXA1, ANXA11, ANXA2, ANXA4, ANXA5, ANXA7, AOC1, AOC2, AP1G2, AP2A2, APCS, APLP2, APMAP, APOA1, APOA4, APOA5, APOB, APOBEC3G, APOC1, APOC3, APOE, APOF, APOH, APOL1, APOL3, APP, APRT, ARB2A, ARF4, ARFIP1, ARG1, ARHGAP25, ARHGEF25, ARL3, ARL4D, ARPC1B, ARRB1, ARSB, ARSK, ART3, ART4, ASAH2, ASGR1, ASIP, ASL, ASPH, ASPN, ASRGL1, ATF6, ATP1B2, ATRN, ATXN3, B3GALT6, B3GAT3, B3GNT2, B3GNT8, B4GALT1, B4GALT2, B4GALT6, B4GALT7, BCAM, BCAN, BCHE, BCL10, BDH2, BDNF, BID, BIN1, BLVRB, BMP1, BMP7, BMPER, BOC, BOLA3, BPHL, BPI, BPIFA2, BPIFB1, BPNT1, BRSK2, BST1, BTC, BTD, BTN3A3, BTNL8, C1QC, C1QL1, C1QTNF3, C1QTNF5, C1QTNF9, C1R, C1RL, C1S, C1orf198, C3, C4BPA, C5, C6, C7, C8G, C9, CA1, CA10, CA11, CA12, CA13, CA3, CA6, CA8, CACNA2D3, CACYBP, CADM1, CALB2, CALCB, CAMK2D, CAMP, CAPG, CAPN2, CASS4, CAT, CBL, CBLN1, CBLN4, CBR1, CBR3, CCDC126, CCDC134, CCDC50, CCDC80, CCL11, CCL14, CCL15, CCL16, CCL17, CCL18, CCL19, CCL21, CCL22, CCL23, CCL25, CCL27, CCL28, CCL3, CCL5, CCL7, CCL8, CCM2, CCNH, CCS, CCT5, CD109, CD14, CD160, CD177, CD200, CD200R1, CD209, CD244, CD248, CD274, CD300A, CD300C, CD33, CD36, CD4, CD46, CD48, CD55, CD58, CD59, CD5L, CD68, CD7, CD72, CD86, CD8A, CDCP1, CDH17, CDH5, CDHR5, CDKN1B, CDNF, CDON, CEACAM8, CEL, CELA2A, CES1, CETN3, CFD, CFH, CFHR1, CFHR2, CFHR3, CFHR4, CFHR5, CFI, CFL2, CHAD, CHGA, CHGB, CHI3L1, CHI3L2, CHIT1, CHKB, CHL1, CHMP2B, CHRD, CHRDL2, CHST11, CHST12, CHST15, CHST4, CHST9, CILP2, CINP, CKMT2, CLEC11A, CLEC12A, CLEC1B, CLEC3B, CLEC4C, CLIC5, CLINT1, CLMP, CLN5, CLPS, CLSTN1, CLSTN2, CMPK1, CNDP1, CNP, CNPY3, CNRIP1, CNTFR, CNTN1, CNTN2, CNTN4, CNTN5, CNTNAP2, COCH, COL10A1, COL15A1, COL18A1, COL1A1, COL3A1, COL6A1, COL6A2, COL6A3, COL9A1, COLEC10, COLEC11, COLEC12, COLGALT1, COMP, COMT, CP, CPA4, CPB1, CPB2, CPLX1, CPM, CPN2, CPNE1, CPOX, CPQ, CPXM1, CPZ, CR1, CR2, CRABP2, CRADD, CRAT, CREB3L4, CREG1, CRELD1, CRH, CRHBP, CRIPTO, CRISP2, CRISPLD2, CRLF1, CRNN, CROT, CRP, CRTAC1, CRTAM, CRYBB1, CRYGD, CRYZ, CSF1R, CSF2RB, CSGALNACT2, CSK, CSRP1, CST1, CST2, CST3, CST4, CST5, CST6, CST7, CTRB1, CTRB2, CTSB, CTSD, CTSE, CTSF, CTSH, CTSO, CTSS, CTSV, CTSZ, CX3CL1, CXCL1, CXCL10, CXCL11, CXCL12, CXCL16, CXCL5, CXCL6, CXCL8, CYB5A, CYB5D2, CYB5R2, CYTL1, DAPK2, DAPP1, DARS2, DBI, DCLK1, DCTD, DCTPP1, DCXR, DDOST, DDT, DECR1, DECR2, DEF6, DEFB1, DEFB104A, DHX58, DKK1, DKK3, DLK1, DLK2, DLL1, DLL4, DMKN, DNAJA4, DNAJB1, DNAJB11, DNAJB12, DNAJB14, DNAJB4, DNAJB6, DNAJB9, DNAJC10, DNAJC17, DNAJC27, DNAJC30, DPEP1, DPEP2, DPP7, DPT, DPY30, DSC2, DSCAM, DSG2, DTD2, DTYMK, DUSP28, DUT, DYNLL2, EBI3, ECH1, ECHS1, ECI2, ECM1, EDAR, EDIL3, EFEMP1, EFNA3, EFNB2, EGF, EGFLAM, EGLN1, EHBP1, EIF1AD, EIF2B1, ELANE, ELMO1, EMILIN3, ENDOU, ENG, ENGASE, ENO3, ENPEP, ENPP2, ENPP5, ENPP6, ENPP7, ENTPD5, ENTPD6, EPB41, EPHA1, EPHA10, EPHA2, EPHA4, EPHA5, EPHB1, EPHB2, EPHB4, EPHB6, EPO, ERAP1, ERAP2, ERBB3, ERLEC1, ESAM, ESD, ESM1, ETFA, EVL, F10, F11, F13B, F2, F5, F7, FABP1, FABP2, FAH, FAIM, FAM151A, FAM171A1, FAM177A1, FAM20A, FAM20B, FAM3B, FAM3D, FAP, FAS, FBLN1, FBLN5, FBP1, FBP2, FCER2, FCGR2A, FCGR2B, FCGR3A, FCGR3B, FCN1, FCN2, FCN3, FCRL1, FCRL3, FCRL4, FCRL6, FCRLB, FER, FETUB, FGF2, FGF23, FGFBP1, FGFBP3, FGFR1, FGFR3, FGG, FGL1, FGL2, FGR, FH, FHIT, FIS1, FJX1, FKBP1B, FKBP2, FKBP4, FKBP7, FLII, FLRT2, FLRT3, FLT4, FMOD, FN1, FOLH1, FOLR2, FOLR3, FOXO3, FRZB, FSTL1, FSTL3, FSTL4, FTCD, FTL, FUT3, FUT5, FUT8, G3BP1, GAA, GABARAPL2, GALNT13, GALNT16, GALP, GAPDH, GAS1, GAS6, GATM, GBP1, GC, GCA, GCKR, GCLM, GDF15, GDI2, GFER, GFRA1, GFRA2, GFRAL, GGH, GGPS1, GHR, GKN2, GLB1, GLCE, GLIPR1, GLIPR2, GLO1, GLRX, GLRX2, GLRX3, GLTPD2, GM2A, GMDS, GMPR, GMPR2, GNLY, GNMT, GNPNAT1, GNPTG, GNRH2, GOLM1, GP1BA, GP5, GP6, GPC1, GPC5, GPC6, GPCPD1, GPD1, GPN1, GPNMB, GPT, GPX7, GRAMD1C, GRAP2, GREM1, GREM2, GRHPR, GRN, GSN, GSR, GSTA1, GSTM1, GSTM3, GSTM4, GSTO1, GSTP1, GSTT2B, GSTZ1, GUCA2B, GUK1, GUSB, GXYLT1, GZMA, GZMB, GZMK, GZMM, H6PD, HABP4, HADH, HAGH, HAPLN1, HAVCR1, HBEGF, HBQ1, HBZ, HDGF, HDHD2, HDHD3, HEBP1, HEXB, HEXIM2, HGD, HGF, HGFAC, HHIP, HIBCH, HINT1, HK2, HMBS, HMOX1, HNRNPAB, HOMER2, HP, HPGDS, HRG, HS3ST3B1, HS6ST1, HSD17B14, HSF1, HSP90B1, HSPA13, HSPB1, HSPG2, HTATIP2, HTN3, HTRA1, HYAL1, IBSP, ICAM1, ICAM4, ICAM5, ICOSLG, IDH1, IDI1, IDI2, IDO1, IDUA, IFI16, IFIT3, IFNAR1, IFNGR1, IFNL3, IFNLR1, IGDCC4, IGF1R, IGF2R, IGFALS, IGFBP1, IGFBP3, IGFBP4, IGFBP5, IGFBP7, IGFLR1, IGLL1, IGLON5, IGSF3, IGSF8, IL10RB, IL11RA, IL12B, IL12RB1, IL15RA, IL16, IL17B, IL17RA, IL17RD, IL18R1, IL18RAP, IL1R1, IL1R2, IL1RAP, IL1RN, IL20RA, IL22, IL22RA2, IL27RA, IL2RA, IL2RB, IL33R, IL36R, IL5RA, IL6R, IL6ST, INHBA, INHBB, INHBC, INPP5B, INSL5, INSR, IRAK4, IRF2, IRF3, ISLR2, ISOC1, ITGA2, ITIH1, ITIH2, ITIH3, ITIH4, ITIH5, ITLN1, ITPA, ITPKA, IVD, JAG1, JUND, KCNAB2, KDR, KIAA1549L, KIR2DL3, KIRREL2, KIT, KL, KLB, KLC1, KLK10, KLK11, KLK13, KLK14, KLK3, KLK7, KLK8, KLKB1, KLRB1, KNG1, KPNA2, KPNA6, KREMEN1, KRT1, KRT20, KRT5, KYNU, LAG3, LAMC2, LAP3, LAYN, LBP, LCN1, LCN2, LCP1, LCT, LDHA, LDHB, LDHC, LDLRAP1, LEAP2, LECT2, LEFTY2, LEPR, LGALS2, LGALS3, LGALS3BP, LGALS4, LGMN, LGR4, LGR5, LHB, LIFR, LILRA2, LILRA4, LILRA5, LILRA6, LILRB1, LILRB2, LILRB5, LIMA1, LINGO1, LIPN, LMAN2L, LOXL3, LPO, LRIG1, LRIG3, LRP10, LRP11, LRP12, LRP4, LRP8, LRPAP1, LRRC15, LRRC32, LRRC4C, LRRTM2, LRRTM4, LSAMP, LTBP4, LTF, LUM, LY75, LY9, LYPD3, LYPLAL1, LYVE1, LYZ, LZIC, MAGI2, MAN1A2, MAN1C1, MAN2B2, MANBA, MANEA, MANSC1, MANSC4, MAP1LC3A, MAP2K1, MAP2K3, MAP3K3, MAPK12, MAPK13, MAPK3, MAPK8, MAPK9, MAPKAPK2, MAPRE1, MAPRE2, MASP1, MATN2, MATN3, MATN4, MAX, MBL2, MCEE, MCEMP1, MCF2L, MCL1, MDGA1, MDGA2, MDH1, MDK, MET, METAP1, METTL24, MFAP2, MFAP4, MFGE8, MGAT2, MGAT4B, MGAT4C, MGP, MIA, MIF, MLN, MMAB, MMP1, MMP10, MMP12, MMP13, MMP19, MMP2, MMP7, MMP8, MMP9, MPO, MPPED2, MPST, MRC1, MRC2, MSMB, MSMP, MST1, MTHFD1, MTHFD2, MTHFS, MTHFSD, MTRF1L, MUC16, MUSK, MVD, MX1, MXRA7, MYBPC1, MYOC, MYOM2, NAAA, NADK, NAGK, NAGLU, NAGPA, NANS, NAP1L4, NAPG, NBL1, NCAM1, NCAM2, NCAN, NCF1, NCR1, NDE1, NDRG3, NDST1, NEGR1, NEK7, NELL1, NETO1, NFASC, NFKB1, NHEJ1, NID1, NID2, NIT2, NLGN1, NMB, NME2, NME4, NMRAL1, NMT1, NMT2, NNMT, NOG, NOTCH1, NOTCH3, NPDC1, NPL, NPNT, NPPA, NPPB, NPTX1, NPTX2, NPTXR, NPW, NQO1, NQO2, NRBP1, NRCAM, NRP1, NRP2, NRXN3, NSFL1C, NT5C, NT5C2, NT5C3A, NT5DC3, NT5E, NTF3, NTM, NTN1, NTN4, NTNG1, NTRK2, NTRK3, NUCB1, NUDCD3, NUDT12, NUDT2, NUDT5, NUDT9, OAF, OBP2B, OGN, OLFM1, OLFM2, OLFML3, OLR1, OMD, OMG, OPCML, OVCA2, OXT, P4HB, PAICS, PAK4, PAM, PARK7, PARP1, PARVA, PATE4, PAWR, PCBD1, PCBD2, PCDH9, PCNP, PCOLCE, PCOLCE2, PCSK1, PCSK2, PCSK7, PCSK9, PCYOX1, PDCD1LG2, PDCD5, PDCD6, PDCD6IP, PDE4A, PDE5A, PDGFD, PDGFRA, PDGFRB, PDGFRL, PDHX, PDIA5, PDK1, PDLIM1, PDLIM4, PDXK, PEAR1, PEBP1, PECR, PELO, PENK, PEX14, PF4, PF4V1, PFKM, PGD, PGLYRP1, PGLYRP2, PGLYRP3, PGM1, PGM2, PGP, PHPT1, PI3, PIGR, PIK3CG, PILRA, PIP, PIP4K2A, PKDCC, PKLR, PKP2, PLA2G12B, PLA2G2A, PLA2G7, PLA2R1, PLAT, PLAU, PLAUR, PLCG1, PLCG2, PLD3, PLEK, PLEKHA1, PLEKHA7, PLG, PLOD3, PLTP, PLXNA1, PLXNA4, PLXNB2, PLXNC1, PLXND1, PMEL, PMM1, PMM2, PMVK, PNKP, PNLIP, PNLIPRP1, PNLIPRP2, PNP, POFUT1, POFUT3, POGLUT1, POLI, POLM, POMGNT2, POR, POSTN, PPA1, PPA2, PPCS, PPIC, PPID, PPIE, PPIH, PPIL1, PPP1R14A, PPP1R1A, PPT1, PRCP, PRDX1, PRDX6, PREP, PRG3, PRKCA, PRKCB, PRKCSH, PROC, PROK2, PRPSAP1, PRPSAP2, PRSS2, PRSS22, PRSS27, PRSS3, PRSS57, PRSS8, PRTN3, PSAP, PSAPL1, PSAT1, PSG3, PSG4, PSG5, PSG9, PSMB1, PSMB4, PSMD9, PSME1, PSME2, PTEN, PTGDS, PTGES2, PTGFRN, PTGR1, PTHLH, PTK7, PTN, PTPN7, PTPN9, PTPRJ, PTPRS, PTPRU, PXDN, PYGL, PZP, QDPR, QPCT, QPCTL, QSOX2, RAB1A, RAB21, RAB22A, RAB31, RAB6B, RAD23B, RALB, RAP1GDS1, RARRES1, RARRES2, RBM17, RBP1, RBP4, RBP5, RCAN1, RCN1, RECQL, REG1A, REG1B, REG3A, REG3G, REG4, RELT, REN, RET, RETN, REXO2, RFESD, RFK, RGMA, RGMB, RGS18, RHOC, RIPK2, RMDN1, RNASE1, RNASE2, RNASE3, RNASE4, RNASE6, RNASET2, RNPEP, ROBO1, ROBO2, ROR1, ROR2, RPE, RPIA, RPN1, RPS6KA1, RRM1, RRM2B, RSPO1, RSPO3, RSPO4, RTN4IP1, RTN4R, RTP4, S100A12, S100A14, S100A16, S100A2, S100A4, S100A6, S100A7, S100A9, SAA1, SAA2, SAA4, SAR1A, SARS2, SAT2, SBDS, SCARA5, SCARF1, SCARF2, SCG3, SCGB3A1, SCO2, SCUBE1, SCUBE3, SDCBP2, SDF2, SDF2L1, SDSL, SECTM1, SELE, SELL, SELP, SELPLG, SEMA3C, SEMA3E, SEMA3G, SEMA4A, SEMA4D, SEMA5A, SEMA6A, SEMA6B, SEMA7A, SEPSECS, SERPINA1, SERPINA10, SERPINA11, SERPINA12, SERPINA3, SERPINA4, SERPINA5, SERPINA9, SERPINB1, SERPINB13, SERPINB4, SERPINB5, SERPINB8, SERPINC1, SERPIND1, SERPINE2, SERPINF1, SERPINF2, SERPING1, SERPINH1, SEZ6L, SF3B4, SFRP1, SFRP4, SFTPB, SFTPD, SGK3, SH3BGRL2, SH3BGRL3, SH3BP2, SH3GLB2, SHANK3, SHBG, SHH, SHMT1, SIAE, SIGLEC1, SIGLEC12, SIGLEC14, SIGLEC5, SIGLEC6, SIGLEC7, SIGLEC9, SIRPA, SIRPB1, SIRPG, SLAMF6, SLAMF7, SLIT2, SLITRK1, SLITRK3, SLITRK5, SLITRK6, SLMAP, SMAD1, SMAP1, SMOC1, SMOC2, SMPD1, SMPDL3A, SNCA, SNPH, SNUPN, SNX1, SNX8, SOD3, SORCS1, SORD, SPARC, SPARCL1, SPATA20, SPHK1, SPINK1, SPINK2, SPINK4, SPINK5, SPINK6, SPINK7, SPINT1, SPINT2, SPINT3, SPOCK2, SPOCK3, SPON1, SPON2, SPP1, SRA1, SRGN, SRI, SRL, ST13, ST3GAL1, ST3GAL6, ST6GALNAC6, ST8SIA6, STAMBP, STAMBPL1, STARD5, STAT3, STAT6, STC1, STIM1, STX7, STX8, SUB1, SULT1A3, SULT2A1, SUMO3, SVEP1, SWAP70, SYK, SYT11, TAC1, TAGLN, TAGLN2, TALDO1, TAPBP, TAPBPL, TBCB, TBCE, TCEA2, TCL1A, TCN1, TCN2, TEC, TEK, TES, TESC, TF, TFF1, TFF2, TFF3, TFPI2, TG, TGFBI, TGFBR3, TGM2, TGM3, TGM4, THBS1, THBS2, THBS3, THBS4, THG1L, THSD1, THYN1, TIE1, TIMD4, TIMP2, TIMP3, TIMP4, TIRAP, TLL1, TLR3, TMEFF1, TMEM106A, TMEM106B, TMEM132A, TMEM132B, TMEM132D, TMEM190, TNC, TNFAIP3, TNFAIP6, TNFAIP8, TNFRSF11B, TNFRSF17, TNFRSF19, TNFRSF1A, TNFRSF1B, TNFRSF21, TNFSF12, TNFSF13B, TNFSF14, TNFSF15, TNFSF8, TNR, TP53I3, TPI1, TPM4, TPP1, TPSAB1, TPSB2, TPST1, TPST2, TRDMT1, TREM1, TREM2, TREML2, TRIL, TRIM3, TRIO, TSG101, TSTD1, TTL, TWSG1, TXNDC12, TXNDC15, TXNDC5, TXNL4B, TYRO3, UAP1, UBASH3B, UBE2C, UBE2F, UBE2N, UBLCP1, UBXN2B, UCMA, UGDH, UGT1A1, UGT1A6, ULK3, UNC5B, UNC5C, UNC5D, UROD, UROS, USP15, USP8, UST, VASN, VAT1, VAV1, VEGFA, VEGFC, VIM, VIT, VNN2, VOPP1, VPS26A, VTA1, VTN, VWA1, VWA2, VWC2, VWF, WBP2, WFDC1, WFDC2, WFDC5, WFIKKN1, WFIKKN2, WIF1, WWOX, XPNPEP1, XRCC4, XXYLT1, YWHAB, ZFAND1, ZG16B, ZYX
Column: 12916_2025_3848_MOESM1_ESM.xlsx-S10-Table_S10_TSMR_results_of_the_whole_blood_Cis-pQTLs_deCODE_and_IPF_IIGC_in_discovery_set

Genes (1841): A1BG, AAMDC, AARSD1, ABHD14B, ABL1, ABO, ACAA1, ACADM, ACADSB, ACAN, ACE, ACHE, ACOX1, ACP1, ACP5, ACP6, ACRBP, ACRV1, ACTA2, ACVRL1, ACY1, ACY3, ACYP1, ADA, ADA2, ADAM12, ADAM15, ADAM22, ADAM23, ADAM8, ADAM9, ADAMTS1, ADAMTS13, ADAMTS15, ADAMTS16, ADAMTS4, ADAMTS8, ADAMTSL2, ADAMTSL4, ADAMTSL5, ADD1, ADGRB3, ADGRD1, ADGRE1, ADGRE2, ADGRE5, ADGRG1, ADH1B, ADH4, ADIPOQ, AFAP1, AFM, AFP, AGR2, AGRP, AGT, AGXT, AHCY, AHNAK, AHNAK2, AHSG, AIF1L, AKAP12, AKR1B1, AKR1C4, AKR7L, AKT3, ALCAM, ALDH3A1, ALDH5A1, ALPP, AMBN, AMBP, AMFR, AMIGO1, AMIGO2, AMN, AMOTL2, AMPD3, AMY2A, AMY2B, ANG, ANGPT1, ANGPT2, ANGPTL1, ANGPTL2, ANGPTL3, ANGPTL4, ANGPTL7, ANKMY2, ANKRD54, ANPEP, ANXA10, ANXA11, ANXA2, ANXA3, ANXA4, ANXA5, AOC1, AOC3, AP1G2, AP3B1, APBB1IP, APCS, APEX1, APOA1, APOA2, APOBR, APOC1, APOD, APOE, APOF, APOH, APOL1, APP, APPL2, APRT, ARB2A, AREG, ARFIP1, ARG1, ARG2, ARHGAP25, ARHGAP45, ARHGEF10, ARHGEF5, ARL2BP, ARSA, ARSB, ART3, ART5, ASAH1, ASAH2, ASGR1, ASGR2, ASPN, ASPSCR1, ASRGL1, ATOX1, ATP5IF1, ATRAID, ATRN, ATXN10, ATXN2L, ATXN3, AXIN1, AXL, AZU1, B3GNT7, B4GALT1, B4GAT1, BACC1, BACH1, BAG3, BAIAP2, BANK1, BCAM, BCAN, BCAT1, BCHE, BCL2, BCL2L15, BCR, BDNF, BGLAP, BID, BLMH, BLNK, BLVRB, BMP10, BMP6, BMPER, BNIP3L, BOC, BOLA1, BPIFA2, BPIFB1, BPIFB2, BRSK2, BSG, BST1, BST2, BTC, BTD, BTN1A1, BTN2A1, BTN3A2, C19orf12, C1QA, C1QL2, C1QTNF1, C1QTNF5, C1QTNF6, C1QTNF9, C1R, C1RL, C1S, C1orf116, C1orf56, C2CD2L, C2orf69, C3, C4BPB, C5, C6orf58, C7, C8B, C9, CA1, CA12, CA13, CA14, CA2, CA3, CA4, CA5A, CA6, CA9, CACNB3, CACYBP, CALB1, CALCA, CALCB, CALCOCO1, CALCOCO2, CAMKK1, CANT1, CAPG, CAPN3, CAPS, CARHSP1, CASP1, CASP3, CASP8, CASP9, CAT, CBLIF, CBLN4, CBS, CCDC50, CCDC80, CCL13, CCL14, CCL15, CCL16, CCL17, CCL18, CCL19, CCL2, CCL20, CCL21, CCL22, CCL23, CCL24, CCL25, CCL26, CCL27, CCL28, CCL3, CCL4, CCL5, CCL7, CCL8, CCN1, CCN2, CCN3, CCN4, CCN5, CCS, CD101, CD109, CD14, CD160, CD164, CD164L2, CD177, CD1C, CD200, CD200R1, CD207, CD209, CD22, CD226, CD244, CD248, CD27, CD274, CD276, CD28, CD2AP, CD300A, CD300C, CD300E, CD300LF, CD300LG, CD302, CD33, CD34, CD36, CD38, CD4, CD40, CD46, CD48, CD5, CD55, CD58, CD59, CD5L, CD6, CD7, CD70, CD72, CD74, CD79B, CD80, CD83, CD84, CD86, CD8A, CDA, CDC27, CDCP1, CDH1, CDH15, CDH17, CDH2, CDH23, CDH3, CDH5, CDH6, CDHR1, CDHR2, CDHR5, CDKN1A, CDNF, CDON, CEACAM1, CEACAM16, CEACAM19, CEACAM20, CEACAM21, CEACAM5, CEACAM6, CEACAM8, CEBPB, CELSR2, CEMIP2, CENPF, CEP112, CEP152, CEP170, CEP20, CEP43, CEP85, CERT1, CES1, CES2, CES3, CETN3, CFD, CFH, CFHR2, CFHR4, CFHR5, CFI, CGA, CGREF1, CHAD, CHCHD10, CHCHD6, CHGA, CHGB, CHI3L1, CHIT1, CHL1, CHLSN, CHMP1A, CHMP6, CHRDL2, CIAPIN1, CILP, CIT, CKAP4, CLEC10A, CLEC11A, CLEC12A, CLEC14A, CLEC1A, CLEC1B, CLEC3B, CLEC4G, CLEC4M, CLEC5A, CLEC7A, CLGN, CLIC5, CLIP2, CLMP, CLPS, CLSTN2, CLSTN3, CLU, CLUL1, CMC1, CNDP1, CNP, CNPY4, CNTN1, CNTN2, CNTN3, CNTN4, CNTN5, CNTNAP2, CNTNAP4, COCH, COL15A1, COL18A1, COL1A1, COL24A1, COL28A1, COL2A1, COL3A1, COL4A1, COL5A1, COL6A3, COL9A1, COLEC12, COMMD1, COMP, COMT, COQ7, CPA1, CPA2, CPA4, CPB1, CPB2, CPE, CPM, CPOX, CPPED1, CPQ, CPVL, CPXM1, CPXM2, CR1, CR2, CRACR2A, CRADD, CREG1, CRELD1, CRELD2, CRH, CRHBP, CRIM1, CRIPTO, CRISP2, CRISP3, CRNN, CRTAC1, CRTAM, CRYBB1, CRYGD, CRYM, CRYZL1, CSF1, CSF1R, CSF2, CSF2RB, CSF3, CSF3R, CST1, CST3, CST5, CST6, CST7, CSTB, CTBS, CTF1, CTHRC1, CTRB1, CTRC, CTRL, CTSB, CTSC, CTSD, CTSE, CTSF, CTSH, CTSO, CTSS, CTSV, CTSZ, CWC15, CX3CL1, CXADR, CXCL1, CXCL10, CXCL11, CXCL12, CXCL13, CXCL14, CXCL16, CXCL17, CXCL5, CXCL6, CXCL8, CXCL9, CYB5R2, CYTL1, DAPK2, DAPP1, DARS1, DBH, DBI, DBN1, DBNL, DCBLD2, DCC, DCN, DCTD, DCTPP1, DCXR, DDAH1, DDC, DDHD2, DDT, DECR1, DHRS4L2, DKK1, DKK3, DKK4, DKKL1, DLK1, DLL1, DMP1, DNAJA4, DNAJB1, DNAJB14, DNAJB6, DNAJC21, DNAJC6, DNER, DNM1, DNMBP, DNPEP, DNPH1, DOK2, DPEP1, DPEP2, DPP10, DPP4, DPP6, DPP7, DPT, DPY30, DRAXIN, DRC8, DSC2, DSCAM, DSG2, DSG3, DSG4, DTD1, DTNB, DTX3, DTYMK, DUSP29, EBAG9, ECE1, ECHDC3, ECHS1, ECI2, ECM1, EDAR, EDDM3B, EDF1, EDIL3, EDN1, EFCAB14, EFEMP1, EFHD1, EFNA1, EFNA4, EGF, EGFL7, EGFLAM, EGFR, EGLN1, EHD3, EIF2AK2, EIF2AK3, EIF5, ELN, ENAH, ENDOU, ENG, ENO1, ENO3, ENPEP, ENPP2, ENPP5, ENPP6, ENPP7, ENTPD2, ENTPD5, ENTPD6, ENTR1, EPGN, EPHA1, EPHA2, EPHA4, EPHB4, EPHB6, EPHX2, EPO, EPPK1, EPS8L2, ERBB2, ERBB3, ERBB4, ERC2, EREG, ERI1, ERMAP, ERN1, ERP44, ESAM, ESM1, ESYT2, EVI5, EXTL1, F10, F11, F11R, F12, F13B, F2, F3, F7, FABP1, FABP2, FABP3, FABP4, FABP5, FABP6, FABP9, FADD, FAM13A, FAM171B, FAM20A, FAM3B, FAM3C, FAM3D, FAP, FARSA, FAS, FASLG, FBLN2, FBN2, FBP1, FCAMR, FCAR, FCER1A, FCER2, FCGR2A, FCGR2B, FCGR3B, FCN1, FCN2, FCRL1, FCRL2, FCRL3, FCRL5, FCRL6, FCRLB, FDX1, FES, FETUB, FGA, FGF2, FGF21, FGF23, FGF5, FGFBP1, FGFBP2, FGFBP3, FGFR2, FGFR4, FGL1, FGR, FHIT, FIS1, FKBP1B, FKBP4, FKBP5, FKBP7, FLRT2, FLT3, FLT3LG, FLT4, FN1, FNDC1, FNTA, FOLR1, FOLR2, FOLR3, FOXJ3, FOXO1, FRZB, FSHB, FST, FSTL1, FSTL3, FTCD, FUCA1, FUOM, FURIN, FUT8, FXN, FXYD5, GAL, GALNT10, GALNT2, GALNT3, GALNT5, GALNT7, GART, GAS2, GAS6, GASK1A, GATD3, GBP1, GBP2, GBP4, GC, GCLM, GCNT1, GDF15, GDNF, GFAP, GFRA1, GFRA2, GFRA3, GFRAL, GGACT, GGCT, GGH, GGT1, GGT5, GHR, GHRL, GIMAP7, GIMAP8, GIP, GIPC2, GIPC3, GLB1, GLO1, GLRX, GLRX5, GLT8D2, GM2A, GMFG, GMPR, GMPR2, GNAS, GNLY, GNPDA1, GNPDA2, GOLGA3, GORASP2, GOT1, GP1BA, GP1BB, GP2, GP6, GPA33, GPC1, GPC5, GPD1, GPHA2, GPIHBP1, GPNMB, GPR158, GPR15LG, GPR37, GRAP2, GRHPR, GRIK2, GRK5, GRN, GRP, GRPEL1, GSN, GSR, GSTA1, GSTA3, GSTM4, GSTP1, GSTT2B, GUCA2A, GUSB, GZMA, GZMB, GZMH, HADH, HAGH, HAVCR1, HAVCR2, HBEGF, HBQ1, HBZ, HCLS1, HDDC2, HDGF, HEBP1, HEG1, HGF, HGFAC, HIP1R, HJV, HMBS, HMCN2, HMOX1, HNMT, HPCAL1, HPGDS, HRC, HRG, HS1BP3, HS3ST3B1, HS6ST1, HSBP1, HSD17B14, HSDL2, HSPA2, HSPB1, HSPB6, HSPG2, HYAL1, HYOU1, ICAM1, ICAM2, ICAM3, ICAM4, ICAM5, ICOSLG, IDI2, IDO1, IDUA, IFI30, IFIT3, IFNAR1, IFNG, IFNGR1, IFNGR2, IFNL1, IFNLR1, IGDCC4, IGF1R, IGF2R, IGFBP1, IGFBP3, IGFBP4, IGFBP6, IGFBP7, IGFBPL1, IGHMBP2, IGSF21, IGSF3, IGSF8, IGSF9, IL10, IL10RA, IL10RB, IL12RB1, IL15RA, IL16, IL17C, IL17D, IL17F, IL17RA, IL17RB, IL18, IL18BP, IL18R1, IL19, IL1R1, IL1R2, IL1RAP, IL1RN, IL22, IL22RA1, IL2RA, IL31RA, IL32, IL33R, IL34, IL36A, IL36G, IL36R, IL4R, IL5RA, IL6R, IL6ST, IL7, IL7R, IMMT, IMPA1, INHBB, INHBC, INPP1, INPP5D, INSL4, INSL5, INSR, IPCEF1, IQGAP2, IRAK4, ISLR2, ISM1, IST1, ITGA11, ITGA2, ITGA5, ITGA6, ITGAM, ITGAV, ITGB2, ITGB5, ITGB6, ITGB7, ITGBL1, ITIH1, ITIH3, ITIH4, ITIH5, ITPA, ITPR1, JAM2, JAM3, KAZALD1, KDR, KEL, KHK, KIAA0319, KIF1C, KIFBP, KIR2DL3, KIR2DS4, KIR3DL1, KIRREL2, KIT, KITLG, KLB, KLK1, KLK10, KLK11, KLK12, KLK13, KLK14, KLK15, KLK3, KLK4, KLK6, KLK7, KLK8, KLKB1, KLRB1, KLRD1, KLRF1, KLRK1, KRT18, KRT19, KRT5, KYAT1, KYNU, LACTB2, LAG3, LAIR1, LAIR2, LAMA4, LAMB1, LAMP1, LAMP3, LAP3, LAT, LATS1, LAYN, LBP, LCAT, LCN15, LCP1, LDLR, LDLRAP1, LECT2, LEFTY2, LEPR, LGALS1, LGALS3, LGALS3BP, LGALS4, LGALS8, LGALS9, LGMN, LHPP, LIFR, LILRA2, LILRA5, LILRA6, LILRB1, LILRB2, LILRB4, LILRB5, LIPF, LMNB1, LMNB2, LMOD1, LONP1, LPA, LPCAT2, LPL, LPO, LRCH4, LRIG1, LRP11, LRPAP1, LRRC25, LRRC37A2, LRRC38, LRRFIP1, LRRN1, LRTM2, LSP1, LTA4H, LTBP2, LTBP3, LTBR, LUZP2, LXN, LY6D, LY75, LY9, LY96, LYAR, LYPD3, LYPD8, LYVE1, LYZL2, LZTFL1, MAD1L1, MAMDC2, MAMDC4, MAN1A2, MAN2B2, MANF, MANSC4, MAP2, MAP2K1, MAP4K5, MAPK9, MAPKAPK2, MARCO, MASP1, MATN2, MATN3, MAVS, MAX, MB, MBL2, MCAM, MCEE, MCEMP1, MCFD2, MDGA1, MDH1, MDK, MECR, MEGF10, MEGF11, MEGF9, MELTF, MEP1A, MEP1B, MEPE, MERTK, MESD, MET, METAP1D, MFAP4, MFGE8, MGLL, MGMT, MIA, MICALL2, MIF, MILR1, MINDY1, MINK1, MITD1, MLN, MME, MMP1, MMP10, MMP12, MMP13, MMP3, MMP7, MMP8, MMP9, MOCS2, MPHOSPH8, MPI, MPO, MRC1, MRI1, MSLN, MSMB, MSR1, MSRA, MST1, MSTN, MTHFD2, MTHFSD, MTIF3, MTSS1, MTUS1, MUC13, MUC16, MUC2, MVK, MXRA8, MYBPC2, MYDGF, MYO9B, MYOC, MYOM2, MYOM3, MZB1, NAA80, NAAA, NADK, NAGA, NAGK, NAGPA, NAP1L4, NAPRT, NBL1, NCAM1, NCAM2, NCAN, NCF2, NCR1, NCR3LG1, NCS1, NECTIN2, NECTIN4, NELL1, NELL2, NEO1, NEXN, NFASC, NFATC1, NFE2, NFKB1, NFKBIE, NFU1, NHERF2, NHLRC3, NID1, NID2, NINJ1, NIT1, NIT2, NME3, NMI, NMNAT1, NOMO1, NOS1, NOS2, NOS3, NOTCH1, NOTCH2, NOTCH3, NPC2, NPHS1, NPL, NPPB, NPPC, NPTX1, NPTX2, NPTXR, NPY, NRCAM, NRP1, NRP2, NRTN, NSFL1C, NT5C, NT5C3A, NT5E, NTF3, NTRK2, NTRK3, NUB1, NUCB2, NUDT16, NUDT2, NUDT5, NUMB, NXPH3, OBP2B, OCLN, ODAM, OGA, OGFR, OGN, OLFM4, OLR1, OMD, OMG, OMP, OPLAH, OPTC, ORM1, OSCAR, OSM, OSMR, OSTN, OTOA, OXCT1, OXT, P4HB, PACS2, PADI2, PADI4, PAEP, PAFAH2, PAG1, PALM, PALM2AKAP2, PAM, PAMR1, PAPPA, PARD3, PARK7, PARP1, PAXX, PBLD, PBXIP1, PCBD1, PCBP2, PCDH1, PCDH12, PCDH17, PCDH7, PCDH9, PCDHB15, PCOLCE, PCSK7, PCSK9, PDCD1, PDCD1LG2, PDCD5, PDCD6, PDE5A, PDGFRA, PDGFRB, PDIA3, PDIA4, PDIA5, PDZD2, PDZK1, PEAR1, PEBP1, PECR, PENK, PEPD, PER3, PF4, PFKFB2, PGA4, PGD, PGLYRP1, PGLYRP2, PGLYRP4, PHACTR2, PHLDB1, PHYKPL, PI16, PI3, PIBF1, PIGR, PIK3AP1, PIK3IP1, PILRA, PILRB, PINLYP, PKD1, PKD2, PKLR, PKN3, PLA2G15, PLA2G1B, PLA2G2A, PLA2G4A, PLA2G7, PLAT, PLAU, PLAUR, PLB1, PLCB2, PLEKHO1, PLG, PLIN3, PLPBP, PLSCR3, PLTP, PLXDC1, PLXDC2, PLXNA4, PLXNB2, PM20D1, PMM2, PMS1, PNLIPRP1, PNLIPRP2, PNMA1, PODXL, PODXL2, POMC, PON1, PON2, PON3, POSTN, PPCDC, PPIE, PPL, PPM1F, PPME1, PPP1R14A, PPP1R14D, PPP2R5A, PRAP1, PRDX1, PRDX2, PRDX3, PRDX5, PRDX6, PRELP, PRG2, PRG3, PRKAB1, PRKAR2A, PRKD2, PRKG1, PRND, PROCR, PROK1, PROS1, PRR4, PRRT3, PRSS2, PRSS22, PRSS27, PRSS53, PRSS8, PRTFDC1, PRTG, PRTN3, PSAP, PSAPL1, PSCA, PSG1, PSMD9, PSME1, PSME2, PSMG4, PSRC1, PSTPIP2, PTGES2, PTGR1, PTH1R, PTK7, PTN, PTPRB, PTPRC, PTPRF, PTPRH, PTPRK, PTPRM, PTPRN2, PTPRR, PTPRS, PTPRZ1, PTS, PVALB, PVR, PXDNL, PXN, PYDC1, PYY, PZP, QDPR, QPCT, QSOX1, RAB11FIP3, RAB2B, RAB44, RAB6A, RABEP1, RABEPK, RALB, RALY, RANBP1, RAPGEF2, RARRES1, RARRES2, RASSF2, RBKS, RBM17, RBP1, RBP2, RBP5, RBP7, RBPMS2, RECK, REEP4, REG1A, REG1B, REG3A, REG3G, REG4, RELT, REN, RET, RETN, RGMA, RGMB, RIDA, RIGI, RLN2, RNASE1, RNASE10, RNASE3, RNASE4, RNASE6, RNASEH2A, RNASET2, RNF149, RNF43, ROBO1, ROBO2, ROBO4, ROR1, RPA2, RPE, RPL14, RRM2, RRM2B, RSPO1, RSPO3, RTBDN, RTN4IP1, RTN4R, RWDD1, S100A11, S100A12, S100A13, S100A16, S100A3, S100A4, S100P, SAA4, SAMD9L, SAT2, SAXO6, SBSN, SCAMP3, SCARA5, SCARB2, SCARF1, SCARF2, SCG2, SCG3, SCGB1A1, SCGB3A1, SCGB3A2, SCGN, SCLY, SCN4B, SCP2, SCPEP1, SCRG1, SCRN1, SDC1, SDC4, SDCCAG8, SDHB, SDK2, SEC31A, SEL1L, SELE, SELENOP, SELL, SELP, SELPLG, SEMA4D, SEMA6C, SEMA7A, SEPTIN8, SEPTIN9, SERPINA1, SERPINA11, SERPINA12, SERPINA3, SERPINA4, SERPINA5, SERPINA6, SERPINA9, SERPINB1, SERPINB8, SERPINB9, SERPINC1, SERPIND1, SERPINE1, SERPINE2, SERPINF1, SERPINF2, SERPING1, SERPINH1, SERPINI1, SERPINI2, SETMAR, SEZ6, SEZ6L, SEZ6L2, SF3B4, SFRP1, SFRP4, SFTPA1, SFTPA2, SFTPD, SGSH, SH2B3, SH3BP1, SH3GLB2, SHBG, SHH, SHISA5, SHMT1, SHPK, SIAE, SIGLEC1, SIGLEC10, SIGLEC6, SIGLEC7, SIGLEC8, SIGLEC9, SIL1, SIRPA, SIRPB1, SKAP1, SLA2, SLAMF1, SLAMF6, SLAMF7, SLAMF8, SLC16A1, SLC27A4, SLC39A14, SLC39A5, SLC4A1, SLIT2, SLITRK1, SLITRK6, SLMAP, SLURP1, SMAD3, SMARCA2, SMOC1, SMOC2, SMPD1, SMPD3, SMPDL3A, SNAP25, SNAP29, SNCA, SNCG, SNED1, SNX15, SNX18, SNX9, SOD1, SOD3, SORBS1, SORCS2, SORD, SORT1, SOST, SPAG1, SPARC, SPARCL1, SPESP1, SPINK1, SPINK2, SPINK4, SPINK5, SPINK6, SPINK8, SPINT1, SPINT2, SPOCK1, SPON1, SPON2, SPP1, SPRED2, SPRR3, SPRY2, SPTLC1, SRP14, SSC4D, SSC5D, ST13, ST3GAL1, ST6GAL1, STAB2, STAMBP, STAT2, STC1, STC2, STK4, STX16, STX4, STX7, STX8, STXBP1, SUGP1, SULT1A1, SULT2A1, SUMF2, SUSD1, SUSD2, SUSD5, SV2A, SWAP70, TAB2, TACC3, TACSTD2, TAFA5, TALDO1, TANK, TARBP2, TBC1D17, TBC1D23, TBCA, TBCB, TBCC, TCL1A, TCN1, TCN2, TCTN3, TDP1, TDRKH, TEF, TEK, TEX101, TF, TFF1, TFF2, TFF3, TFPI, TFPI2, TFRC, TG, TGFA, TGFB1, TGFB2, TGFBI, TGFBR1, TGFBR2, TGFBR3, TGM2, TGOLN2, THBD, THBS2, THBS4, THOP1, THPO, THSD1, THTPA, THY1, TIE1, TIGAR, TIGIT, TIMD4, TIMM10, TIMP2, TIMP3, TIMP4, TINAGL1, TIPE2, TJAP1, TK1, TLR1, TLR3, TLR4, TMED8, TMEM106A, TMEM132A, TMEM25, TMPRSS11D, TMPRSS15, TMPRSS5, TMSB10, TNC, TNFAIP2, TNFAIP8, TNFRSF10A, TNFRSF10B, TNFRSF10C, TNFRSF11A, TNFRSF11B, TNFRSF12A, TNFRSF13B, TNFRSF13C, TNFRSF14, TNFRSF17, TNFRSF19, TNFRSF1A, TNFRSF1B, TNFRSF21, TNFRSF4, TNFRSF6B, TNFRSF8, TNFRSF9, TNFSF10, TNFSF11, TNFSF12, TNFSF13, TNFSF13B, TNFSF14, TNFSF8, TNN, TNR, TOP2B, TOR1AIP1, TP53, TP53I3, TPK1, TPMT, TPP1, TPPP3, TPSAB1, TPSD1, TRAF2, TRDMT1, TREH, TREM2, TREML2, TRIM21, TRIM25, TRIM5, TRIM58, TSC22D1, TSPAN1, TSPAN15, TSPAN8, TSPYL1, TST, TTF2, TTR, TXN, TXNDC15, TXNDC5, TXNDC9, TYRO3, TYRP1, UBE2L6, ULBP2, UMOD, UNG, UPB1, UROD, UROS, USP28, USP8, UXS1, VAMP8, VASH1, VASN, VAT1, VAV3, VCAM1, VCAN, VCPKMT, VEGFA, VEGFB, VEGFC, VGF, VIT, VMO1, VNN1, VNN2, VPS4B, VSIG10, VSIG10L, VSIG2, VSIR, VSNL1, VSTM2L, VTCN1, VTI1A, VWA1, VWC2, VWC2L, VWF, WARS1, WASF1, WASHC3, WFDC1, WFDC12, WFDC2, WFIKKN1, WFIKKN2, WIF1, WNT9A, WWP2, XCL1, XRCC4, YAP1, YES1, YJU2, YOD1, ZBP1, ZBTB16, ZBTB17, ZFYVE19, ZP3, ZPR1
Column: 12916_2025_3848_MOESM1_ESM.xlsx-S11-Table_S11_TSMR_results_of_the_whole_blood_Cis-pQTLs_UKBPPP_and_IPF_IIGC_in_discovery_set

Genes (20): BRSK2, COLEC12, CTRL, CTSD, CTSH, DLL4, GSTA3, GZMM, ICAM5, IFNAR1, IL1RN, LILRA5, MIA, NTN1, PON3, PRSS2, PSMB1, TALDO1, TREM2, VEGFA
Column: 12916_2025_3848_MOESM1_ESM.xlsx-S20-Table_S20_Colocalization_analysis_of_BRSK2_potential_downstream_targets_and_IPF

Genes (15): COLEC12, CTRL, CTSD, CTSH, DLL4, ICAM5, IL1RN, LILRA5, MIA, PON3, PRSS2, PSMB1, TALDO1, TREM2, VEGFA
Column: 12916_2025_3848_MOESM1_ESM.xlsx-S21-Table_S21_Association_of_BRSK2_potential_downstream_targets_and_BRSK2_expression_in_GSE150910

Paper: PMC11752817 (part 3 of 3)
